Paper: PMC3553534
Gene lists read by software from the paper's tables and supplementary files (Rummagene). Names were converted to human gene symbols, whatever the organism studied; row order is not kept.

Column: bjc2012553a.pdf-1-Unnamed_6
Genes (6): TUBB, TUBB3, TUBB2B, TUBB4B, TUBB2A, GAPDH
